Paper: PMC10019822
Source: Rummagene, which extracts columns of genes from supplementary tables. Genes are given as human symbols even where the study used another organism, and not in the table's order.

Column: fimmu-14-1127828.nxml--Enzyme
Caption: HA also interacts with specific proteins ( **Table 2**)  The roles of major hyaladherins in cancerCD44RHAMMTLR2, TLR4ICAM1LYVE1HARELAYNTSG6ITIH1HABP1BCANNCANVCAN
Genes (10): SPAM1 HAS1 HYAL1 HYAL4 CEMIP HYAL3 CEMIP2 OR6C2 HYAL2 HAS2

Column: fimmu-14-1127828.nxml--Hyaladherin
Caption: HA also interacts with specific proteins ( **Table 2**)  The roles of major hyaladherins in cancerCD44RHAMMTLR2, TLR4ICAM1LYVE1HARELAYNTSG6ITIH1HABP1BCANNCANVCAN
Genes (7): STAB2 HMMR CD44 ICAM1 C1QBP TNFAIP6 LYVE1
